Gene lists read by software from the paper's tables and supplementary files (Rummagene). Names were converted to human gene symbols, whatever the organism studied; row order is not kept.

Genes (6): RPS6KB1, LRRK2, MARK3, ZGPAT, ARFRP1, TNFRSF6B
Column: v1.xml-Table_3-Gene

Genes (20): LIME1, PTPN2, TUBG2, LRRK2, TNFRSF6B, BSN, PLEKHH3, RPS6KB1, UBE2L3, AFG3L2, ZGPAT, SLC2A4RG, MMP9, IL23R, LTBR, PUS10, MARK3, ARFRP1, TUBD1, COASY
Column: TID-24-162-s1.xlsx-STable8-Unnamed_2; TID-24-162-s1.xlsx-STable8-Unnamed_3; TID-24-162-s1.xlsx-STable8-Unnamed_4

Paper: PMC13573291
